Paper: PMC1559598
Source: Rummagene, which extracts columns of genes from supplementary tables. Genes are given as human symbols even where the study used another organism, and not in the table's order.

Column: 1471-2350-7-70.nxml--Gene
Caption: The coding sequence of KCNJ**2**  Observed polymorphisms in potassium channelsKCNE1KCNE3KCNE4KCNE5KCNJ2
Genes (5): KCNE1 KCNE3 KCNE4 KCNE5 KCNJ2
